Paper: PMC7507424
Gene lists read by software from the paper's tables and supplementary files (Rummagene). Names were converted to human gene symbols, whatever the organism studied; row order is not kept.

Column: MGG3-8-e1348-s003.xlsx-Sheet1-Unnamed_3
Caption: Ampliseq Designer website (https://www.ampliseq.com); this panel consisted of 10 genes and 325 amplicons (Table **S2**)  Table S2  Click here for additional data file
Genes (10): ARID1A FBXW7 PIK3CA NRAS CTNNB1 MUTYH KRAS BRAF APC RPP30
